Paper: PMC8257889
Source: Rummagene, which extracts columns of genes from supplementary tables. Genes are given as human symbols even where the study used another organism, and not in the table's order.

Column: medi-100-e26495.nxml--Predicted_by_up-regulated_DEMs
Caption: >0.5. Then the PPI network built and visualization was performed through Cytoscape. There were 35**2**  A summary of miRNAs that regulate hub genesRBFOX1KCNC1SYN4ASB9SYT9
Genes (10): PFN2, RASL11B, CDC42EP3, BTC, MRPL34, GAD1, IGIP, GSG1L, RGN, SHISA7

Column: medi-100-e26495.nxml--Predicted_by_down-regulated_DEMs
Caption: >0.5. Then the PPI network built and visualization was performed through Cytoscape. There were 35**2**  A summary of miRNAs that regulate hub genesRBFOX1KCNC1SYN4ASB9SYT9
Genes (9): NUP107, MSR1, ERBB4, ASPNAT, PCNP, ELOVL5, NOA1, CCDC126, KCNT2

Column: medi-100-e26495.nxml--Gene
Caption: >0.5. Then the PPI network built and visualization was performed through Cytoscape. There were 35**2**  A summary of miRNAs that regulate hub genesRBFOX1KCNC1SYN4ASB9SYT9
Genes (5): KLHL5, VAMP2, FBXO11, SYN1, KRAS

Column: medi-100-e26495.nxml--Gene_1
Caption: >0.5. Then the PPI network built and visualization was performed through Cytoscape. There were 35**2**  A summary of miRNAs that regulate hub genesRBFOX1KCNC1SYN4ASB9SYT9
Genes (5): KCNC1, RBFOX1, ASB9, SYT9, SNTG1
